Paper: PMC7076154
Gene lists read by software from the paper's tables and supplementary files (Rummagene). Names were converted to human gene symbols, whatever the organism studied; row order is not kept.

Column: Table_1.XLSX-GSE35602_parenchyma_DEGs-Gene_symbol
Caption: enrichment were mainly related to cellular respiration, electron transfer chain, and oxidative phosphorylation (see **Supplementary Material**)  GSEA enrichment analysis of the high ITGBL1 expression group and the low ITGBL1 expression group. Screening results of ITGBL1-related differentially expressed genes (DEGs) in parenchyma and interstitial of CRC  Click here for additional data file
Genes (133): ABRA, ADAMTS12, ADAMTS9, ADIG, ADTRP, AKT3, ALDH1A1, AMPH, ANGPT1, ANTXR1, APOE, AQP9, ASPN, B3GAT1, CA12, CALB1, CCDC169, CCDC80, CCDC88A, CD180, CDH11, CHRDL1, CLEC4E, CNIH3, COL11A1, COL8A2, COLEC12, COMP, CRISPLD1, CRTAC1, CSDC2, CSRNP3, DDI1, DEFA3, DEFA4, DENND3, DKK2, EFEMP1, EFHC2, ELAPOR2, ENTPD1, EYA4, FAM131B, FCRL1, FGF12, FLRT2, FNDC1, FRMD6, GABRA4, GDNF, GHR, GLI1, GLT8D2, GPNMB, GPR88, GPX8, GREM1, GRP, GULP1, H3C7, HDGFL3, HOPX, IFNA6, IL17B, INHBA, ITGBL1, KCNJ5, KCNK10, KRT2, KRT5, LPAR3, LRRC15, LRRC7, LSAMP, LUZP2, LYVE1, MB, MCTP1, MDFIC, MFAP5, MSR1, MUC5B, MYH1, MYO3B, NIM1K, NOX4, OLAH, OPCML, OTC, PCDH7, PDGFC, PKD1L1, PNMA8A, PRR18, PSAPL1, PSG3, PURG, RASGRF1, RBM24, RHOV, RIPOR2, RNF183, RTN1, SFRP4, SFRP5, SHISA2, SHISA9, SLC15A2, SLC17A4, SLC28A2, SLC28A3, SLC6A15, SLCO1B1, SOHLH2, SPART, SPOCK1, ST8SIA4, SULF1, SYT16, SYT6, TAC1, TAFA5, THBS2, TMEM135, TMEM232, TREM2, TRIM9, UGT2B10, VXN, WASF3, ZEB1, ZIC2, ZNF829

Column: Table_1.XLSX-GSE35602_stroma_DEGs-Gene_symbol
Genes (363): ABCA1, ABCA6, ADAM12, ADAM23, ADAMTS12, ADAMTS16, ADAMTS2, ADCY2, ADGRD1, ADGRL3, AEBP1, AGMAT, AHNAK2, AKAP12, AKR1B10, ANGPT1, ANGPTL1, ANOS1, ANTXR1, APOBEC1, APOD, ARHGEF25, ARMH4, ASPM, ASPN, ATP10A, BAALC, BCAT1, BEX1, BHLHE22, BICC1, BNC2, BSN, C11orf86, C1QTNF3, C3, C3orf80, C4BPA, C5orf58, C8orf34, CALD1, CALHM5, CAPN6, CARTPT, CCDC80, CCN4, CCN5, CD109, CDCA2, CDH11, CDH19, CDH2, CDK14, CDKN2B, CDO1, CFH, CHRDL1, CHRNA7, CHSY3, CKMT1A, CLDN14, CLIC6, CLSTN2, CMYA5, CNGA3, CNIH3, CNTN1, COL10A1, COL11A1, COL16A1, COL1A2, COL22A1, COL3A1, COL5A2, COL8A1, COL8A2, COL9A1, COLEC12, COMP, COPZ2, CORIN, CPZ, CRISPLD1, CRISPLD2, CSGALNACT2, CST1, CST2, CTHRC1, CYBRD1, CYP1B1, DACH2, DACT1, DCLK1, DCN, DCSTAMP, DDIT4L, DEPP1, DIO2, DKK2, DNASE1L3, DOK5, DPT, DPYD, DPYSL3, EFEMP1, EGR2, ELN, ELOVL4, EPYC, EVC, EYA4, FABP1, FABP3, FAM110B, FAM133A, FAM43B, FAP, FBLL1, FBLN1, FBLN2, FBN1, FCGBP, FGF7, FIBIN, FILIP1L, FLRT2, FMO1, FMOD, FN1, FNDC1, FOXP2, FRMD6, FSTL1, FZD1, FZD7, FZD8, GAP43, GAS1, GASK1A, GASK1B, GDF10, GDF6, GFPT2, GHR, GLI2, GLRB, GLT8D2, GPC6, GPNMB, GPX8, GREM1, GRIK3, GRP, GSTA1, GSTA2, GSTA5, GUCA2A, GUCY1A1, GULP1, HAND2, HES2, HHIP, HMCN1, HOPX, HS3ST2, HS3ST3A1, HSD17B2, HSPA1A, HTR2A, HTR2B, HTRA3, IGF1, IGFBP3, IL13RA2, INHBA, INSYN1, IRS1, ISLR, ISM1, ITGA11, ITGBL1, ITLN1, KCND2, KCNJ5, KIAA0408, KIAA1549L, KIF26B, KIF5A, KLK12, KLRD1, KSR2, LAMA2, LGI1, LONRF2, LOX, LOXL1, LRCH2, LRRC15, LRRC17, LRRN3, LSAMP, LTBP1, LTBP2, LUM, MAF, MARCO, MATN3, MEGF6, MEOX2, MEP1A, MEX3B, MFAP5, MITF, MKX, MMP10, MMP11, MMP2, MOXD1, MSR1, MUC2, NAP1L3, NAV3, NCAM2, NKX3-2, NOX4, NPR3, NPY, NRG1, NTM, NUDT11, OGN, OLFML2B, OLR1, OMD, OSMR, P4HA3, PAH, PCDH7, PCDH9, PDE4DIP, PDGFC, PDGFRL, PDLIM3, PDZRN4, PLA1A, PLK1, PLN, PLPP4, PLPPR4, PLXDC2, PLXNA4, PLXNC1, PNMA2, PNMA8A, POSTN, PPEF1, PPFIA2, PPP1R3C, PPP4R4, PRDM6, PRKD1, PRPH, PRRX2, PTGER3, PTHLH, PTPRZ1, PYGO1, RAB31, RAB3B, RAB3C, RARB, RASSF8, RBM24, REG4, RELN, RERG, RFTN2, RNF144A, ROBO2, ROR1, ROR2, RPRM, RSPO3, SCG2, SCG3, SCGN, SCN2B, SCN9A, SEMA3D, SFRP2, SFRP4, SGCD, SHC4, SHISA2, SHISA3, SIX4, SLC1A3, SLC24A2, SLC24A3, SLC28A2, SLC45A2, SLIT2, SOX11, SPART, SPINK4, SPINK5, SPOCK1, SPP1, SSPN, ST6GALNAC5, SUGCT, SULF1, SUSD5, SYNC, SYNDIG1, SYT4, TAC1, TAFA1, TAFA5, TENM3, TENM4, TFF1, TGFB3, THBS2, THBS4, TIMP3, TMEFF1, TMEM130, TMEM200B, TMEM255A, TMEM47, TNFRSF19, TNFSF4, TREM2, TRIL, TRPA1, TSHZ2, TSPAN2, TUB, TUBAL3, TYRP1, UBE2QL1, UCHL1, UGT2B28, UGT2B7, USP44, VCAN, VGLL3, VIP, VLDLR, VWDE, WNT2, WWTR1, ZFHX4, ZFP37, ZFPM2, ZG16, ZNF365, ZNF385B, ZNF471, ZNF540, ZNF853, ZNF880
